Gene lists read by software from the paper's tables and supplementary files (Rummagene). Names were converted to human gene symbols, whatever the organism studied; row order is not kept.

Genes (6): IL10 IL13 IL5 IL6 IL7 IL9
Column: mmc1.docx-0-IL-4

Genes (8): CXCL10 IL13 IL15 IL17A IL17F IL18 IL22 IL25
Column: mmc1.docx-0-IL-12p70

Paper: PMC11935326
